Paper: PMC5207487
Gene lists read by software from the paper's tables and supplementary files (Rummagene). Names were converted to human gene symbols, whatever the organism studied; row order is not kept.

Column: v1.xml-Table_2-Candidate_gene
Genes (12): FGF8, FOXF1, GLI2, GLI3, HOXD13, IFT172, LPP, PCSK5, PTF1A, SHH, TRAP1, ZIC3
